Paper: PMC13612339
Source: Rummagene, which extracts columns of genes from supplementary tables. Genes are given as human symbols even where the study used another organism, and not in the table's order.

Column: Data_Sheet_1.pdf-26-Nback
Genes (6): ATP5PF F2 F3 F5 F7 SST
